Paper: PMC9377752
Source: Rummagene, which extracts columns of genes from supplementary tables. Genes are given as human symbols even where the study used another organism, and not in the table's order.

Column: ccr-21-3231_table_s2_supps2.xlsx-Table_S2-Unnamed_9
Caption: Click here for additional data file
Genes (33): ITCH, MAP3K1, SMARCA4, ERBB2, BRCA1, MSH6, ESR1, AKT1, CDKN2A, MAP2K4, RAD50, TP53, PALB2, CBFB, ATM, CDH1, BRCA2, NBN, FBXO32, NCOR1, GATA3, HOXB13, FGFR2, NF1, KMT2C, SYNE1, PIK3R1, PTEN, CCND1, MEN1, HERC1, PIK3CA, PBRM1
